Paper: PMC6678482
Source: Rummagene, which extracts columns of genes from supplementary tables. Genes are given as human symbols even where the study used another organism, and not in the table's order.

Column: ijms-20-03583.nxml--Name
Caption: of a 10 μM solution of forward and reverse primers (Sigma-Aldrich) as indicated in **Table 2**  Primers used for qRT-PCRCXCL5reverseCXCR4HPRT1IL-1αIL-1βIL-8IL-10MCP-1MCP-3MMP-9TNF-α
Genes (7): CXCR4, CXCL5, MMP9, HPRT1, IL10, CCL2, CCL7
